Paper: PMC7665190
Gene lists read by software from the paper's tables and supplementary files (Rummagene). Names were converted to human gene symbols, whatever the organism studied; row order is not kept.

Column: 41598_2020_76533_MOESM1_ESM.docx-1-Supplementary_Table_1_Demographics_of_the_healthy_controls
Caption: homolog cathodal-tDCS in eleven stroke survivors with aphasia. We examined immediate polarity-dependent changes on (**1**)  Supplementary Information
Genes (9): C12orf57, C2, C3, C4A, C5, C6, C7, C9, ID1
